Paper: PMC8290897
Gene lists read by software from the paper's tables and supplementary files (Rummagene). Names were converted to human gene symbols, whatever the organism studied; row order is not kept.

Column: fphar-12-671783.nxml--Gene_Name
Caption: differentially expressed proteins were shared between the two groups, as shown in Figure 7B, **Table1**  The common differentially expressed proteinsANXA2H1-3S100A11CLUHHBA1LSM8B2MAPOA1LSM3NDUFB11ACBD3CFAP100VIMPGK1DNAJA1HMGB2PTBP2AKR1B1AKR1B10CYP51A1ERG28MAST2CEBPBSLC35B1NT5CMAP3K3RELANFIL3CDC34
Genes (29): ACBD3, AKR1B1, AKR1B10, ANXA2, APOA1, B2M, CDC34, CEBPB, CFAP100, CLUH, CYP51A1, DNAJA1, ERG28, H1-3, HBA1, HMGB2, LSM3, LSM8, MAP3K3, MAST2, NDUFB11, NFIL3, NT5C, PGK1, PTBP2, RELA, S100A11, SLC35B1, VIM
